Paper: PMC8395174
Gene lists read by software from the paper's tables and supplementary files (Rummagene). Names were converted to human gene symbols, whatever the organism studied; row order is not kept.

Column: ijms-22-08519.nxml--Gene
Caption: in Table 1. Primers were from Qiagen (Germany) and Invitrogen (MA, USA) (listed in **Table 2**)  Primers used for qPCR experiments during the present studyiNOSHPRTGeneTNFαIL6IL1βCXCL10CXCL2CCL5
Genes (5): CXCL10, CCL5, IL6, HPRT1, CXCL2
